Paper: PMC6172070
Source: Rummagene, which extracts columns of genes from supplementary tables. Genes are given as human symbols even where the study used another organism, and not in the table's order.

Column: CAS-109-3350.nxml--Gene_symbol
Caption: ER‐positive stage IV breast carcinoma by microarray analysis in the first set. In Figure **1**  Brief functions of top 10 genes predominantly expressed in estrogen receptor‐positive stage IV breast carcinoma casesOLFM4LY6DS100A7CA3ORM1GUCY1B2GRIA2FOXI1KIF1A
Genes (8): ORM1, LY6D, CA3, S100A7, GRIA2, KIF1A, OLFM4, FOXI1
